Paper: PMC12751871
Gene lists read by software from the paper's tables and supplementary files (Rummagene). Names were converted to human gene symbols, whatever the organism studied; row order is not kept.

Column: 12575_2025_Article_318.nxml-Table_2-Molecule
Genes (13): SPOP, YBX1, PKM, EIF4E, METTL3, TFRC, FOXK2, RACK1, GRN, RALY, CHEK2, VEZF1, SIX1
